Paper: PMC12847878
Gene lists read by software from the paper's tables and supplementary files (Rummagene). Names were converted to human gene symbols, whatever the organism studied; row order is not kept.

Column: 41419_2025_8341_MOESM9_ESM.docx-0-Table_S1_Genes_expressed_higher_in_siELMO1_at_0_h
Genes (96): ABCA1, ABCA8, ACSF2, ADAMTS7, ANKRD42, ANTXR1, ARHGEF3, ARID3A, BFSP1, BMF, BTBD19, C11orf71, C18orf32, CALCRL, CCDC80, CEACAM1, COL13A1, COL4A1, COL4A2, COL5A1, COL5A2, CPA3, CUBN, DIXDC1, DKK3, DNAAF19, DYSF, EPB41L5, F11R, FAM3C, FHL3, FILIP1L, FLT1, FRAS1, FSTL5, FZD2, GDF6, GPR153, HBP1, HIC1, HMCN1, HTR1D, HYOU1, ITGB8, KCNJ2, KCNMB4, KCTD21, KDR, KRABD2, LIMD2, LTBP1, MAML2, MEX3A, MMP14, MMP2, MR1, MT-ND1, MT-ND2, NFIA, NRP2, NUAK1, PALMD, PBXIP1, PCDHB2, PDGFB, PHETA1, PPP1R16B, PPP1R3C, PTGS2, PTPRB, RHOBTB1, RNF152, RNF44, ROR1, SATB1, SIRPB2, SLC27A1, SLC38A7, SLC39A6, SORBS2, ST6GAL1, TDG, TFPI2, THBS1, THSD4, TNFSF15, TTC17, UCP2, UNC13A, VWF, WIPF1, WIPI1, YPEL2, ZNF385A, ZNF467, ZSWIM4

Column: 41419_2025_8341_MOESM10_ESM.docx-0-Table_S2_Genes_expressed_lower_in_siELMO1_at_0_h
Genes (336): ABCG2, ACYP1, AGO2, ALG10, ALG10B, ANLN, APOBEC3B, ARHGAP11A, ASF1B, ASNS, ASPM, ATAD2, ATAD5, ATP6AP2, ATP6V0E2, AURKA, AURKB, BARD1, BCL2L12, BIRC5, BLM, BMAL2, BORA, BRCA2, BRCC3, BRIP1, BUB1, BUB1B, C12orf75, C18orf54, C4orf46, C5orf34, CBR3, CBX3, CCDC138, CCNA2, CCNB1, CCNB2, CCNE2, CDC20, CDC25C, CDC45, CDC6, CDCA2, CDCA3, CDCA5, CDCA8, CDK1, CDKN2C, CDKN3, CDT1, CEBPG, CENPA, CENPE, CENPH, CENPI, CENPK, CENPM, CENPN, CENPO, CENPP, CENPQ, CENPU, CENPW, CENPX, CEP152, CEP55, CHAC2, CHAF1A, CHAF1B, CHTF18, CIP2A, CIT, CKAP2, CKAP2L, CKS1B, CLSPN, CPAP, CSTF2, CYFIP1, DBF4, DBF4B, DCK, DCLRE1B, DCTN3, DDIAS, DDX39A, DEK, DEPDC1, DEPDC1B, DGAT2, DHFR, DHRS2, DIAPH3, DLGAP5, DNA2, DNAJC9, DOCK7, DSCC1, DSN1, DTL, DTYMK, E2F1, E2F2, E2F8, ECT2, EID2, EME1, EMP1, EPS15, ERCC6L, ERI1, ESCO2, ESPL1, ESYT2, EXO1, FAM111A, FAM111B, FANCA, FANCB, FANCD2, FANCI, FANCM, FBXO5, FEN1, FGD4, FGF5, FIGNL1, FIRRM, FLVCR1, FOXM1, FTO, GAS2L3, GCLM, GEN1, GGCT, GGH, GINS1, GINS2, GINS4, GLUD1, GLYR1, GMNN, GNB4, GPSM2, GSTCD, GTSE1, H1-0, H1-10, H2AX, H2AZ1, HASPIN, HAUS3, HAUS6, HELLS, HJURP, HMGB2, HMGB3, HMMR, IQGAP3, KIF11, KIF14, KIF15, KIF18A, KIF18B, KIF20A, KIF20B, KIF22, KIF23, KIF2C, KIF4A, KIFC1, KNL1, KNTC1, LASP1, LIFR, LIG1, LIN9, LMNB1, LRR1, LRRC58, LSM5, MAD2L1, MAGEA12, MASTL, MCM10, MCM2, MCM4, MCM5, MCM6, MCM7, MCM8, MELK, MIS18A, MKI67, MMS22L, MORF4L2, MRE11, MRPL35, MTBP, MTFR2, MYBL2, NCAPD3, NCAPG, NCAPG2, NCAPH, NCAPH2, NDC80, NEIL3, NEK2, NEMP1, NQO1, NR2C2AP, NUDT1, NUF2, NUP107, NUSAP1, OAS3, ORC1, ORC6, OSGIN1, PARPBP, PBK, PCLAF, PCNA, PHGDH, PI4K2B, PIMREG, PKMYT1, PLEKHB2, PLK1, PLK4, PM20D2, POC1A, POLA1, POLA2, POLE, POLE2, POLQ, PPIH, PRC1, PRIM1, PRIM2, PRR11, PRTFDC1, PSAT1, PSRC1, PTTG1, QSER1, RAB8B, RACGAP1, RAD18, RAD51, RAD51AP1, RAD54B, RAD54L, RECQL4, RFC3, RFC4, RFC5, RMI1, RMI2, RNASEH2A, RPL39L, RRM1, RRM2, RTTN, SACK1D, SAPCD2, SASS6, SEC61A1, SERPINB2, SGO1, SGO2, SHCBP1, SHMT1, SHMT2, SKA1, SKA3, SKP2, SLC7A11, SLF1, SMC2, SMC4, SMIM13, SMS, SNRNP40, SNX15, SPAG5, SPC24, SPC25, STIL, STK38L, STT3B, SUV39H1, SYT11, TACC3, TCF19, TEDC1, TEDC2, TICRR, TK1, TMEM106C, TMEM158, TMOD3, TMPO, TMTC3, TONSL, TOP2A, TOPBP1, TPX2, TRAIP, TRIP13, TROAP, TSPAN12, TTK, TUBB4B, TXN, TXNRD1, UBE2C, UBE2S, UBE2T, UHRF1, USP1, USP13, VAMP3, VRK1, WDHD1, WDR62, WDR76, WRAP53, XRCC2, XRCC3, ZGRF1, ZNF367, ZWINT

Column: 41419_2025_8341_MOESM11_ESM.docx-0-Table_S3_Genes_expressed_higher_in_siELMO1_at_24_h
Genes (113): ABCA8, ADAMTS7, ANGPTL2, ANTXR1, ARRB1, ATOH8, BFSP1, BMF, CABLES1, CAVIN2, CCDC80, CHSY3, CITED4, CLEC7A, COL13A1, COL4A1, COL4A2, COL5A1, CPA3, CSF2, CUBN, CXCR4, DENND2B, DKK3, DNAH8, DTX4, DYSF, EBI3, EDN1, EFEMP1, EFNA1, EPHB4, ERV3-1, EXOC3L1, F11R, F2R, FAM234A, FAM43A, FAP, FBN1, FN1, FRAS1, FSTL5, GALNT1, GAS6, GDF6, GPR153, GPR68, HSPG2, HTR1D, IGFBP7, ITGB8, JUP, KCNG1, KDR, LAMA4, LRRC32, LTB, LTBP1, MEX3A, MMP2, MMRN1, MMRN2, MOV10L1, MR1, MRC2, NID1, NTM, P3H1, PALM, PCYOX1L, PDGFB, PLA2R1, PLOD1, PLPP4, PLXNA4, PPP1R16B, PRSS23, PTGFRN, PXDN, RAET1E, RALA, RASGRF1, RHOBTB1, ROR1, SELP, SERINC2, SEZ6L2, SGIP1, SH2D3C, SIRPB2, SLC22A4, SLC37A2, SORBS2, STAB1, STARD5, SVIL, TANC1, THBS1, THSD4, TNFRSF9, TNFSF15, TSPAN15, TTLL1, TUBA4A, TXNDC5, UCP2, USHBP1, VASN, VSIG1, VWF, WIPF1, YPEL2

Column: 41419_2025_8341_MOESM12_ESM.docx-0-Table_S4_Genes_expressed_lower_in_siELMO1_at_24_h
Genes (31): BMAL2, DCLK2, DHRS2, DKK1, LURAP1L, MATR3, MORF4L2, MRPL35, NEXN, NQO1, PLEKHB2, PRKAR2B, RAB11FIP2, SEC61A1, SERPINB2, SH2D5, SHMT2, SLC7A11, SNX15, SOCS2, SPRY2, STEAP1, STEAP2, STK38L, SULT1B1, SYT11, TMEM158, TMEM170A, TMTC3, TXN, TXNRD1

Column: 41419_2025_8341_MOESM13_ESM.docx-0-Table_S5_Genes_upregulated_at_24_h_in_Mock
Genes (68): ABCA1, ACOD1, AMTN, APOL1, BBC3, BST2, C1S, C3, C5orf15, CASP7, CCL2, CCL20, CCL5, CCN1, CD34, CEACAM1, CEBPD, CLDN1, COL17A1, COL5A2, CSF3, CXCL1, CXCL11, CXCL2, CXCL3, CXCL8, FST, GBP4, GBP5, GRB10, GRIP2, HAVCR1, HERC5, HYOU1, IL4I1, IL6, IL7R, KLF4, LGALS9, MAP3K7CL, MBD5, MYLK, NFKBIZ, NKX3-1, NUAK2, OASL, OGFR, P2RX4, PDP1, PLAGL1, PLCB4, PLCG2, PTGS2, PXK, RELN, RIGI, RSAD2, S1PR1, SDC4, SERPINE1, SERPINE2, SLC2A13, SOD2, TFPI2, TIFA, TNFAIP2, ZC3H12A, ZFP36L2
